Source: Rummagene, which extracts columns of genes from supplementary tables. Genes are given as human symbols even where the study used another organism, and not in the table's order.

Genes (6): ATXN1 OBSCN PIBF1 ZFHX3 EPS8L2 DSPP
Column: fphys-10-00134.nxml--Affected_genes
Caption: an autosomal recessive disease model were considered. Applying these filter criteria, 10 variants remained (**Table 1**)  De novo and compound heterozygous variants and prediction of their functional effectsATXN1DSPPEPS8L2OBSCNPIBF1ZFHX3

Paper: PMC6397843
